Paper: PMC10512029
Gene lists read by software from the paper's tables and supplementary files (Rummagene). Names were converted to human gene symbols, whatever the organism studied; row order is not kept.

Column: Table1.docx-0-GENE
Genes (68): ABCC9, ABCG5, ABCG8, ACADVL, ACTA1, ACTA2, ACTC1, ACTN2, ACVR2B, ACVRL1, ADAMTS2, AGL, AKAP9, ALMS1, ANK2, ANO5, APOB, ATP2A1, ATP7A, B3GALNT2, CRPPA, FHL1, FHL2, FKBP14, FKRP, FKTN, FLNA, FOXE3, FOXH1, GAA, GATA4, GATA6, GDF1, GDF2, GJA1, GJA5, GLA, GMPPB, GNE, GPD1L, GYS1, HAMP, HAND1, HCN4, HFE, HJV, HNRNPDL, HRAS, ILK, RIT1, RRAS, RXYLT1, RYR1, RYR2, SCN10A, SCN1A, SCN1B, SCN2B, SCN3B, SCN4B, SCN5A, SCN8A, SCN9A, SELENON, SEMA3E, SGCA, SGCB, SGCD

Column: Table1.docx-0-GENE_1
Genes (72): B4GAT1, BAG3, BCOR, BIN1, BMPR1B, BMPR2, BRAF, CACNA1C, CACNA2D1, CACNB2, CALM1, CALM2, CALM3, CALR3, CASQ2, CAV1, CAV3, CBL, CBS, CCDC78, CFL2, ITGA7, JAG1, JPH2, JUP, KBTBD13, KCNA1, KCNA5, KCND3, KCNE1, KCNE2, KCNE3, KCNE5, KCNH2, KCNJ2, KCNJ5, KCNJ8, KCNK3, KCNQ1, KCNQ2, KCNQ3, KCNT1, KLHL40, KLHL41, KRAS, LAMA2, LAMA4, LAMP2, LARGE1, LDB3, LDLR, LDLRAP1, LEFTY2, SGCG, SHOC2, SKI, SLC22A5, SLC2A1, SLC2A10, SLC39A13, SLC40A1, SLMAP, SMAD3, SMAD4, SMAD6, SMAD9, SNTA1, SOS1, SOS2, SPRED1, SQSTM1, STAC3

Column: Table1.docx-0-GENE_2
Genes (70): CHD7, CHKB, CHRM2, CHST14, CNTN1, COL12A1, COL1A1, COL1A2, COL3A1, COL5A1, COL5A2, COL6A1, COL6A2, COL6A3, CPT2, CRELD1, CRTAP, CRYAB, CSRP3, CTNNA3, DAG1, LIMS2, LMNA, LMOD3, LRRC10, MAP2K1, MAP2K2, MAT2A, MATR3, MED12, MED13L, MEGF10, MEIS2, MTM1, MTO1, MYBPC3, MYF6, MYH11, MYH6, MYH7, MYL2, MYL3, MYL4, MYLK, MYLK2, MYOM1, MYOT, MYOZ2, MYPN, NEBL, NEXN, STIM1, SUN1, SUN2, SYNE1, SYNE2, TBX1, TBX5, TCAP, TFR2, TGFB2, TGFB3, TGFBR1, TGFBR2, TIA1, TMEM43, TMEM70, TMPO, TNNC1, TNNI3

Column: Table1.docx-0-GENE_3
Genes (68): DEPDC5, DES, DMD, DNAJC19, DNM2, DOLK, DPM1, DPM2, DPM3, DSC2, DSG2, DSP, DTNA, DYSF, EFEMP2, ELAC2, ELN, EMD, EYA4, FBN1, FBN2, NKX2-5, NKX2-6, NODAL, NOTCH1, NPPA, NR2F2, NRAS, NSD1, P3H1, PCDH19, PCSK9, PDLIM3, PKP2, PLEC, PLEKHM2, PLN, PLOD1, PNPLA2, POMGNT1, POMGNT2, POMK, POMT1, POMT2, PRKAG2, PRKG1, PRRT2, PTPN11, RAF1, RANGRF, RASA1, RBM20, TNNT1, TNNT2, TNPO3, TOR1AIP1, TPM1, TPM2, TRAPPC11, TRDN, TRIM32, TRPM4, TTR, TXNRD2, VCL, VCP, ZFPM2, ZIC3
